Paper: PMC8898813
Source: Rummagene, which extracts columns of genes from supplementary tables. Genes are given as human symbols even where the study used another organism, and not in the table's order.

Column: OMCL2022-9955677.nxml--Targets
Caption: used to represent the relative expression of mRNA. The RT-PCR primers are shown in **Table 1**  Primers for RT-PCRCollagen IICollagen XIL-1βTNF-αIL-6SOD1SOD2CATPCNAKi67Caspase3Caspase9SMOGLI1GAPDH
Genes (9): CAT GAPDH GLI1 IL1B IL6 PCNA SMO SOD1 SOD2
